Paper: PMC6140810
Source: Rummagene, which extracts columns of genes from supplementary tables. Genes are given as human symbols even where the study used another organism, and not in the table's order.

Column: kepi-13-04-1460034-s003.docx-1-Genes
Caption: Supplementary_information_rev032018_final.docx
Genes (76): OSBPL3, FAS, ZEB2, SET, GNA11, COL1A2, LPP, GHR, MEF2D, ENC1, S100P, AXIN2, PIGR, SLC44A4, MYC, DPT, BCL2, ADAMTS1, SSPN, TMPRSS3, TAP1, PEG3, BOP1, IRAK2, CENPF, SLC22A23, CMTM7, ANLN, HMGA1, PRDX1, TGFBI, IGFBP7, MEF2C, LFNG, EPB41L3, ANG, CRYAB, UBE2C, MYEOV, HAPLN1, LIFR, IL6, SLC9A2, LPAR1, CDK4, HOXB8, GSN, LMO3, MMP9, MET, OLFM4, NAT2, NPY, CHGA, ENO1, GAS7, NDRG2, RUNX1, TACSTD2, FRYL, PDX1, THBS2, TWIST1, FGF9, PLD1, CDH11, SH3BGRL2, MEIS1, AFF3, COL1A1, MAL, RNF43, IL6ST, GGH, WNT2, NOTCH3
